Source: Rummagene, which extracts columns of genes from supplementary tables. Genes are given as human symbols even where the study used another organism, and not in the table's order.

Genes (43): ACTB ALAS1 ASPM BEX3 BLM BUB1B CCNB1 CCR1 CEBPG CKAP5 CLCA2 CLK3 DDX39A DTX2 EEF1A1 ENSA ERBB2 ESR1 FYN GATA3 GPS2 IL6ST LDHA LHB MCM4 MKI67 MMP15 NFATC2IP OBSL1 PALM2AKAP2 PGD PGR PHACTR2 PIM1 PSMB10 RCHY1 RPLP0 SF3B5 STIL TCF3 TFRC TPX2 YWHAB
Column: supplement_1-from_microarray_to_nanostring_hyz102.docx-1-Customer_Name
Caption: tumor grading. Details of the development of the clinical-genomic model can be found in **Supplement 1**  Click here for additional data file

Paper: PMC6918807
